Paper: PMC6455928
Gene lists read by software from the paper's tables and supplementary files (Rummagene). Names were converted to human gene symbols, whatever the organism studied; row order is not kept.

Column: v1.xml-Table_2-Gene_symbol
Genes (7): ACTA2, COL11A1, COL5A1, FAP, POSTN, VCAN, ZEB1
